Paper: PMC7414216
Gene lists read by software from the paper's tables and supplementary files (Rummagene). Names were converted to human gene symbols, whatever the organism studied; row order is not kept.

Column: 41598_2020_Article_70378.nxml--Gene
Caption: by spectrophotometry (NanoDrop 2000, THERMO SCIENTIFIC, France). Only samples with a A260/A280 ratio above **1**  PCR primers sequences and expected amplicon sizeHPRT1PPIASCN5AROCK1RHOA
Genes (5): RHOA, PPIA, SCN5A, HPRT1, ROCK1
